Paper: PMC6800813
Gene lists read by software from the paper's tables and supplementary files (Rummagene). Names were converted to human gene symbols, whatever the organism studied; row order is not kept.

Column: v1.xml-Table_2-Unnamed_0
Genes (6): DSC3, HTT, SHD, TNC, TNR, TPR
